Gene lists read by software from the paper's tables and supplementary files (Rummagene). Names were converted to human gene symbols, whatever the organism studied; row order is not kept.

Genes (8): BTG1, CDKN2A, CDKN2B, EBF1, ETV6, IKZF1, PAX5, RB1
Column: cam40003-0623.nxml--Unnamed_0

Paper: PMC4101753
